Paper: PMC11383642
Gene lists read by software from the paper's tables and supplementary files (Rummagene). Names were converted to human gene symbols, whatever the organism studied; row order is not kept.

Column: 10-1055-s-0044-1790283.nxml-Table_1-Target_molecule
Genes (5): PTEN, STAT1, BCL2, SOCS1, SPI1
